Source: Rummagene, which extracts columns of genes from supplementary tables. Genes are given as human symbols even where the study used another organism, and not in the table's order.

Genes (6): MAP2K6 IL12A NFIL3 CASP9 CREB1 SOCS6
Column: 13071_2024_6238_MOESM1_ESM.docx-0-C_EBP_α

Paper: PMC10981327
